Gene lists read by software from the paper's tables and supplementary files (Rummagene). Names were converted to human gene symbols, whatever the organism studied; row order is not kept.

Genes (16): CD81, TAT, CYP2E1, AFP, UGT1A1, SEC14L2, CYP2B6, GAPDH, SLCO1B1, CYP2D6, CYP2C9, ALB, CYP3A4, G6PD, CYP2C19, CYP1A2
Column: 12985_2016_519_MOESM1_ESM.docx-0-Gene

Paper: PMC4820862
